Source: Rummagene, which extracts columns of genes from supplementary tables. Genes are given as human symbols even where the study used another organism, and not in the table's order.

Genes (34): AACS, APP, BLCAP, C1orf50, CCDC116, CGGBP1, CXCL12, DIO2, DUS2, HS3ST3B1, HTATSF1, IKBKG, KIF20A, KRT10, LHFPL4, MID1IP1, MSL3, NEXMIF, NPAT, NUDC, PACSIN1, RASAL3, SAMD11, SETDB1, SLC25A32, SPOCK2, SPTLC2, SRPK3, TACC1, TCEAL3, TNXB, TP53I11, ZNF251, ZNF451
Column: Table_1.XLSX-Suppl_Table_4-Unnamed_12; Table_1.XLSX-Suppl_Table_4-Unnamed_13
Caption: factor loading ≥ | 0.02| (n = 554 probes which mapped to 341 genes; **Supplementary Table 1**)  Click here for additional data file

Paper: PMC8669968
